Paper: PMC11866553
Gene lists read by software from the paper's tables and supplementary files (Rummagene). Names were converted to human gene symbols, whatever the organism studied; row order is not kept.

Column: mmc2.xlsx-CD4-LV-Comparing_CARpos_to_CARneg_vectorpos_T_cells_Negative_fold_changes_indicate_upregulated_genes_in_CARpos_cell
Genes (6): CD27, CCR7, CD28, IL2RA, IL7R, ICOS

Column: mmc2.xlsx-CD8-LV-Comparing_CARpos_to_CARneg_vectorpos_T_cells_Negative_fold_changes_indicate_upregulated_genes_in_CARpos_cell
Genes (5): CXCR6, CD27, IL2RA, CXCR3, ICOS

Column: mmc2.xlsx-VSV-LV-Comparing_CARpos_to_CARneg_vectorpos_T_cells_Negative_fold_changes_indicate_upregulated_genes_in_CARpos_cell
Genes (10): CD27, CD28, CXCR3, CCR7, ICOS, IL2RA, HAVCR2, BTLA, CXCR6, CD4
